Paper: PMC7694882
Gene lists read by software from the paper's tables and supplementary files (Rummagene). Names were converted to human gene symbols, whatever the organism studied; row order is not kept.

Column: v1.xml-Table_1-Pattern_recognition_receptor_PRR
Genes (9): TLR1 TLR10 TLR2 TLR3 TLR4 TLR5 TLR6 TLR7 TLR9
